Paper: PMC9214653
Gene lists read by software from the paper's tables and supplementary files (Rummagene). Names were converted to human gene symbols, whatever the organism studied; row order is not kept.

Column: DM2022-9737587.nxml--Gene
Caption: the remaining 10 genes were harmful for the prognosis of PC (Figure 4(a) and **Table 1**  Univariate cox regression analysis of prognostic necroptosis-related genesAXLTXNRALBP1PANX1FASFADDGSK3BPELI1UCHL1CASP8AIFM1CASP6
Genes (12): AIFM1 AXL CASP6 CASP8 FADD FAS GSK3B PANX1 PELI1 RALBP1 TXN UCHL1

Column: 9737587.f2.docx-0-CHMP4B
Caption: Table S1: the necroptosis-related genes obtained from the GeneCards (http://www.genecards.org) database with the criteria of Z‐score > 1  Click here for additional data file
Genes (67): AIFM1 AXL BCL2 BIRC2 BRD4 CASP6 CASP8 CFLAR CXCL5 CYLD DAPK1 DIABLO DNM1L EZH2 FADD FAS FASLG FASN FKBP1A FLOT1 FLOT2 GNLY GSDMD GSK3B HSPA5 HTRA2 IPMK ITPK1 MAP3K7 MAPK14 MERTK MLKL MYC PANX1 PARP1 PDCD6IP PELI1 PGLYRP1 PITPNA PRKAA1 PRKAA2 PRKN PTGES3 RALBP1 RB1 RIPK1 RIPK3 SERTAD1 SIRT2 SIRT3 SLC25A37 SLC39A7 SPATA2 STING1 TIMM50 TNF TNFRSF1A TP53 TP53I3 TRAF2 TRPM7 TXN TYRO3 UCHL1 USP22 XIAP ZBP1
